Source: Rummagene, which extracts columns of genes from supplementary tables. Genes are given as human symbols even where the study used another organism, and not in the table's order.

Genes (27): LRRC32, FSTL1, CTHRC1, HSPA12B, CD93, CLDN5, CYBRD1, OLFML1, EMILIN1, COL6A2, FBN1, GLT8D2, ADAMTS9, ACAP1, VWF, TGFB3, COL6A3, DCN, ADAM12, KLF9, TIMP2, TAP1, IFIT3, GNG11, SSC5D, LDB2, TAP2
Column: 12885_2021_Article_8447.nxml--Gene
Caption: genes and BLCA prognosis, univariable Cox proportional hazards regression analysis was performed. We identified **2**  Univariable COX regression analysis for screening genes with prognostic value for further LASSO analysisACAP1LRRC32CD93KLF9GNG11VWFLDB2CLDN5ADAMTS9TAP1TAP2IFIT3OLFML1EMILIN1FBN1CYBRD1GLT8D2TGFB3HSPA12BFSTL1CTHRC1TIMP2COL6A3COL6A2ADAM12DCNSSC5D

Genes (11): CD69, CXCR4, CELF2, ACAP1, NCKAP1L, CD6, PPP1R16B, IFFO1, GPR183, SEPTIN1, CD5
Column: 12885_2021_8447_MOESM2_ESM.xlsx-magenta_module-fromNode; 12885_2021_8447_MOESM2_ESM.xlsx-magenta_module-fromAltName
Caption: four key modules as hub genes, through the criterion: |Module-Membership| > 0.8, |Gene-Significance| > 0.**2**  Additional file 2: Table S2. Protein-Protein interaction network information

Genes (11): IFFO1, GPR183, CD6, NCKAP1L, CD48, ACAP1, CXCR4, PPP1R16B, CD69, SEPTIN1, CD5
Column: 12885_2021_8447_MOESM2_ESM.xlsx-magenta_module-toNode; 12885_2021_8447_MOESM2_ESM.xlsx-magenta_module-toAltName
Caption: four key modules as hub genes, through the criterion: |Module-Membership| > 0.8, |Gene-Significance| > 0.**2**  Additional file 2: Table S2. Protein-Protein interaction network information

Genes (23): ADAMTS9, MYCT1, ADAMTS4, FAM110D, APOLD1, KLF9, CD34, PECAM1, JAM2, ECSCR, GNG11, ADGRL4, VWF, LRRC32, SEMA3G, LDB2, TNS2, ACKR1, FAM107A, CLDN5, S1PR1, SOX17, DIPK2B
Column: 12885_2021_8447_MOESM2_ESM.xlsx-yellow_module-fromNode; 12885_2021_8447_MOESM2_ESM.xlsx-yellow_module-fromAltName
Caption: four key modules as hub genes, through the criterion: |Module-Membership| > 0.8, |Gene-Significance| > 0.**2**  Additional file 2: Table S2. Protein-Protein interaction network information

Genes (23): PECAM1, ACKR1, DIPK2B, GNG11, FAM110D, CD93, APOLD1, VWF, TNS2, S1PR1, ADGRL4, JAM2, KLF9, LRRC32, CLDN5, CD34, ADAMTS9, ADAMTS4, LDB2, ECSCR, MYCT1, SOX17, SEMA3G
Column: 12885_2021_8447_MOESM2_ESM.xlsx-yellow_module-toNode; 12885_2021_8447_MOESM2_ESM.xlsx-yellow_module-toAltName
Caption: four key modules as hub genes, through the criterion: |Module-Membership| > 0.8, |Gene-Significance| > 0.**2**  Additional file 2: Table S2. Protein-Protein interaction network information

Paper: PMC8194149
